Paper: PMC2687037
Source: Rummagene, which extracts columns of genes from supplementary tables. Genes are given as human symbols even where the study used another organism, and not in the table's order.

Column: 08-1081_finalL.nxml--Gene
Caption: with severe sepsis, coagulation disorders, and MODS (3). Several of these polymorphisms were found (**Table**)  Results of genetic screening for single nucleotide polymorphisms known to be associated with sepsis severity in patient with Plasmodium malariae infection, France*Pathogen detectionTLR2TLR4TLR5CD14MD-2FcγRIIaMBL2TLR signalingIRAK1TIRAPIκBInflammationLymphotoxin αTNF αACEMIFIL-6IL-10CoagulationPAI-1Factor V
Genes (13): IRAK1, TLR5, ACE, CD14, IL6, MBL2, TLR4, IL10, TLR2, MIF, SERPINE1, LY96, TIRAP
